Paper: PMC8357500
Source: Rummagene, which extracts columns of genes from supplementary tables. Genes are given as human symbols even where the study used another organism, and not in the table's order.

Column: ECAM2021-8215454.nxml--Target
Caption: of the molecular docking of potential targets and their designated compounds are presented in **Table 3**  Lowest binding energy of compounds-target molecular docking (kcal/mol)POLBGSK3BF2ABCB1CA7CA4CA12CA2
Genes (8): CA7 GSK3B ABCB1 F2 CA4 POLB CA2 CA12
